Paper: PMC12789600
Source: Rummagene, which extracts columns of genes from supplementary tables. Genes are given as human symbols even where the study used another organism, and not in the table's order.

Column: 44298_2025_167_MOESM3_ESM.xlsx-Table_S2-Predicted_motif
Genes (5): NES PHGDH TFF2 TTN UCN3
